Gene lists read by software from the paper's tables and supplementary files (Rummagene). Names were converted to human gene symbols, whatever the organism studied; row order is not kept.

Genes (29): APPBP2 BRCA2 CALR CARM1 CDK7 COPS5 FHL2 FKBP5 FLNA GSN HEY1 HIPK3 KAT5 NCOA1 NCOA2 NONO PIAS2 PNRC1 PRMT1 PTEN PXN RAN SMARCA2 SMARCC1 STAT3 TLE1 TLE5 TSC2 ZMIZ1
Column: v1.xml-Table_1-Elevated_in_R1

Genes (19): APPL1 ARID1A CREBBP DCAF6 DDC DNAJA1 HDAC1 HMGB2 HTATIP2 IDE NCOR1 PA2G4 PAK6 PLAGL1 PRKDC RB1 RNF14 TMF1 TRIM24
Column: v1.xml-Table_1-Unnamed_5

Paper: PMC3539310
